Paper: PMC9166497
Gene lists read by software from the paper's tables and supplementary files (Rummagene). Names were converted to human gene symbols, whatever the organism studied; row order is not kept.

Column: 13287_2022_Article_2909.nxml--Gene
Caption: (Takara, Japan) and CXF real-time PCR system (Bio-Rad Laboratories, USA) at particular condition (Stage **1**)  Primers used for real-time quantitative RT-PCRGAPDHRevIDO1CCL2CXCL10IL6PDL1CXCL1IL1BE2F1ORC1CDK1BUB1B
Genes (12): IL1B, IDO1, CDK1, CCL2, ORC1, CXCL10, CXCL1, E2F1, GAPDH, BUB1B, IL6, CD274
